Paper: PMC9201983 (part 1 of 2)
Source: Rummagene, which extracts columns of genes from supplementary tables. Genes are given as human symbols even where the study used another organism, and not in the table's order.

Column: DataSheet2.xlsx-2600基因-Gene_Symbol
Caption: Click here for additional data file
Genes (2123): IL17D NRG4 MAN1B1 FCER1G ANGPTL6 IFNAR1 NPL BCL2L1 VCAM1 BMP6 TNFSF13B FGF13 ACVR1B BPI ZC3HAV1L GNRH1 MAP2K1 EPHA1 AP3B1 PENK FADD CFL1 CALR TGFBR1 S100P LTB MAVS CD180 DRC2 CD48 NOX3 HLA-DQA1 RIPOR2 CD1E INSL3 SEC31B S100A6 FGF3 PDIA2 NPPA TNFRSF1B FGF1 EAF2 NOTCH3 PLAUR SORT1 DHFR CD83 ACTN4 CDK5R1 BIRC5 CCL7 ADRM1 EPPIN BPIFB3 RPS24 IKBKG ORM2 ACAP1 PSMD3 KLRC3 MOCOS CDHR1 ZCRB1 CD70 NTF3 LEFTY2 CDK6 NCK2 GALR1 IDO1 LCN15 CYLD HLA-DQA2 CETP KIR2DS1 AZGP1 ICA1 PLXNB1 MRC1 TLR3 GH1 ILDR1 S100A10 C1QC FCRL4 CLEC17A MYL6B ADCYAP1R1 KIF11 MTNR1B SLC7A7 PAK6 STAB1 BST2 OGFR FCN2 TAGAP STAC ADIPOR2 PTPRC BID GPR18 LCK COL3A1 MROH7 HJV LCN12 AVPR2 XCL1 HVCN1 ABCA1 HTN3 CCNA2 CD40 IGK CYTH1 CYP27A1 KRT23 BMP8A FUT4 TSHB HMOX1 SLC18A2 RAC1 IL25 SEMA7A TAGLN RLN3 BRD8 CAVIN2 NCOA4 TAC1 FYN ENG CD38 WFIKKN1 MARCKSL1 PDCD1LG2 CSF1R SAV1 PI3 NODAL SLC35B3 INHBB CD3D CKLF GDF9 RETN IFNE CLC FABP12 UBASH3A CCL1 KANK2 NR2F1 PLCG2 IL1R2 ITGA9 GAB3 GABARAP PAK2 PI15 CSF2 NCR1 FCER1A GZMB LCN8 IL21R ADAM28 CSE1L C5AR2 IFNB1 VTN MYDGF BMI1 GLUD1 PSMD4 IL18BP IL16 LMBR1 KIR2DS2 CSK VEGFA KLHL21 TREM2 TXNIP IL37 SIGLEC8 CFP IFNA8 ITGB4 IL31 FFAR2 CMTM6 C8G CRHR1 NOX1 PTGER4 HLA-DPB1 CHGB ERBB3 CD36 HLA-DRB3 EIF1 DEFB136 AHNAK CCL15 TREM1 SEMA3B HTN1 KIR3DL1 GHR CD8A SCGB3A1 PGC NR2F6 SPP1 HSP90AB1 SKAP1 S100A11 CDA ORC1 LEP CCL19 OBP2A RARG PDGFB PIK3R1 S1PR1 FIGNL2 ADGRL4 STC1 NR1D2 ESR1 IL1A HLA-DOB MMRN1 CDC5L SEMA4C CCL13 SLC6A4 DAPP1 MMD BMPR2 XCL2 NFYB GDF6 LPA BCL6B IL33 AKT1 CHI3L1 CXCR3 TSLP OSM CMKLR1 FABP2 GDF5 HRH1 ERAP1 MARCO AIF1 DEFB119 DHRS11 NFATC2 ADAMDEC1 RNASE3 CTSE RXFP2 BPIFB1 CLIC2 MANEA SLC12A1 MS4A6A TYRO3 PTGS1 RAET1G RAE1 DEFB105A DEFB123 PDCD6 GZMM CD63 ICAM1 ALB BST1 PTK2B UBA52 NRG3 PRDX1 IFNL2 METTL21A STX4 B2M GUSB CMTM4 TNFSF8 IFNA21 CR2 OPRL1 GRIN1 ITGAM TOR2A DEFB125 CLCF1 DCSTAMP NEO1 INSR TFEC TRIB2 CHIT1 APOBEC3C TPM2 KDM4C IL4 DEFB104B S100A14 UCN3 HSPA1B IFNA1 S100A12 ADAR KLRG1 LEAP2 IFNK PDE4B RYR1 ANKRD55 PLXNB2 TRADD LMBR1L SLIT1 GNAI1 RHOA DEFB105B GASK1B CRH TXLNA CGB2 ADGRE1 CACYBP CD81 GPR27 PLA2G7 NMB CD86 PTGER2 SH3BP2 CXCL16 PSAT1 DDX17 PAK4 S100A16 LGALS1 FOXP3 FCGR2C SMCO4 EXOC6 SEMA4D RIGI CD5 OXTR CLEC1A MX2 NEFL S100A2 ICAM2 AZU1 GALR2 RARA PLXNA3 B3GAT1 PTRH2 STAT5B FGF16 C2CD4B PRC1 S100A9 HTR2B CGB7 PSMC6 FGFR1 TAPBPL CANX TCHHL1 LST1 FRMD8 FGF11 BMP10 NRG1 LRSAM1 COL17A1 MCHR1 GCG PLEK RCSD1 KCNG2 MPO ABCB4 DOCK9 BMPR1B YBX2 ITGB1 RBP2 TAFA2 CHST12 FCN1 SIGLEC6 AREG SCT CALD1 CTF1 S1PR2 CRABP1 CSNK2A2 OXT CCL20 L1CAM MTNR1A IRF3 HTR3A AHSA1 NTF4 IL27RA KLRD1 C5AR1 MPZL1 BMPR1A CLTB OSMR CD6 FCGRT HSPA2 BTC TRH DEFA6 GDF10 RORC SHC1 CFHR3 MAST1 SST MBL2 MMP15 LECT2 GRB2 MDK SFTPA2 UBD UPK3A PSMD11 GATA2 DEFA3 UBR1 GDF11 FSHB ABCB9 DEFB124 BZW2 SLC2A6 INHA MAP4K2 ABTB1 JAK2 SEMA5A BPIFB2 ACVR2A DKK1 HUNK TNFRSF11A IL15 THBD GPT2 ZBTB10 PARVG KIR2DS5 GAL PGLYRP3 TGFBR3 LTBP1 IFNA2 GPR32 IL31RA MAP3K8 S100G GKN1 C3 SEMA6A PSMD2 XPO6 CEACAM8 NFATC3 EPGN CCL24 CCL25 DAB2 TEK ALDH9A1 WNT5A LONRF3 GZMA ALDH3A2 NR1I3 FLT3 DEFA5 FGF8 PRKCG MLN RGS16 STING1 AMT AXL TNFRSF14 REN GMPR DUOX2 CLEC7A ADRB1 AVP MS4A2 GHSR CD69 TYK2 EDN2 DIPK2B SERTAD2 S100A1 FSTL1 C5orf15 TRIM22 ADGRE3 CAMP TAP1 BMP7 CCT6B HTR3D ISG15 B3GALT2 TMSB4Y HESX1 CGA RAB27B PDGFA IFI16 ATP5MG NUDT6 VAV1 NRG2 CDNF TRAF3 TK2 GPR137B LYN CNR2 FLT4 ANGPTL1 HNF4G IL17C ACKR1 BPIFB4 DEFB132 BCL7A MAP3K13 RUBCN OSBPL1A CLDN4 SHMT2 MNDA LHB OLR1 MICAL3 NR1I2 GBP3 CALCA FCRL6 WFDC2 TNFRSF1A MICA HDC FAM3D IL27 FAS RARB ACO1 CCN2 ECPAS PLXNC1 COL8A2 IL12RB1 EPB41 RBP1 GADD45B CLEC4A CCL14 DEFA1 LTA HIVEP2 MAPK7 S100A7A HSPA1A COX7A2L CD72 SOX5 FGF22 DUSP14 AQP3 GAST HLA-DQB1 CXCL3 NR5A2 BCL6 HMGB1 CCNA1 TRAF3IP2 LTBP4 LANCL1 GREM1 HCK LBP FAM3C ETS1 CCL4L2 IFT80 CD28 NFYA FPR1 CSH2 AMPD1 ROBO4 NKG7 GPR183 PDE6C IFNW1 PLXND1 PTH1R EPO THPO CTSZ GPR65 NFATC4 SSX1 TNFRSF10B PLXNA4 SPAG11B DHX58 RBP5 RAB1A TPK1 HFE FGFR3 C1GALT1C1 SEC14L1 SDC4 MBP IL36G IL12RB2 RXRA GPR25 RNASE7 TRAF1 ACKR3 RDX COLEC12 COL23A1 CD55 TMSB10 GLP2R PLXNB3 SBDS CXCL9 UPP1 DNAJC12 TAFA1 IFNA4 IL2RA AMELX CMTM7 LGMN TGM5 PSMC1 FCRL1 RLN2 BMP15 BIRC3 GNRHR GATA3 ORM1 ADA2 AIMP1 ARG2 RRAGD R3HDML CMTM5 PTPN6 SEMG2 ITGA2B CTLA4 NR0B2 BMP3 ST6GALNAC4 TG SLC11A1 MDH1 MACF1 MLNR KLRF1 INKA2 COL6A2 IL17RC ADCY9 ANGPTL7 BPIFC KLKB1 PTH2 PSMC2 KIR2DL2 VAV2 KIR3DL2 RETNLB CGB5 TAL1 IL18R1 FSHR CHGA KLRK1 CD84 KNG1 NR4A3 TGFB3 ATP6AP1 FERMT3 EMCN ITGA4 PTPRB ARRB1 PIK3CD FGF19 PRKCQ PTHLH IL3RA PCSK1 IFNA10 COL6A1 IL17RD PLXNA1 TNFAIP2 RORA TNIP3 BPIFA3 ABAT RNF125 CHST15 CST4 TAPBP INS VAV3 CX3CR1 PML IL2RG ITIH2 CRIPTO3 TLR1 UBXN1 KIRREL3 CASP5 BRSK2 IAPP TNFSF10 FGF12 NR2C2 DYNLL1 TLR2 CD19 HLA-E TEP1 IL11RA SLC15A3 FCRL5 CXCL6 NFE2 TNFRSF10D PPP3R1 ADRB2 LIF VNN1 STAP1 CD59 PIK3CB IGF1 ZAP70 IL12A IL21 SIGLEC14 ADM ACVRL1 CBLC P2RY14 SLC25A37 ACVR2B HK3 BECN1 RAB38 RASGRP3 SHC2 PDIA3 NR6A1 CXCR2 IKZF1 GPSM3 SEMA5B IL18RAP HDGFL3 TRPC4AP PSME2 ROBO1 TFRC LTBR CAT PMCH SEMG1 IREB2 STAT5A IFNG SEMA4F SPIB CCL18 IFNA16 IKBKB C3AR1 IL23A RNF128 LEF1 TNFAIP3 CREB3L4 NCOR2 GDF15 TGFB2 ELANE FGR GFPT2 IL13RA2 DEFB129 METRNL TNFSF14 PTGER3 DEFB106A SAA2 CARD11 TCL1A LTB4R ZNF286A COLEC10 NPR1 S100A4 KIR3DL3 ACVR1C FGF23 ELMOD3 SCTR LEPR APOBEC3H HDAC9 TIMM13 PASK APLN RBMS3 ADIPOR1 FABP3 LTBP3 TMSB4X PSME1 IFI30 RNASE2 CMA1 BRAF SEMA3C HIC1 UTS2B CD200 AMBN DEFB108B RGS1 LAMP2 PGLYRP1 UTS2 IGF1R SOS1 CCL3 DYRK2 FGFR2 GNG7 ESRRB CGB1 IL4R PLXNA2 CEACAM3 S100A13 EFNA5 LCN9 CD68 HNF4A ANGPTL2 IL38 ARHGAP25 BANK1 CMTM1 FGFRL1 CRTC3 RNASE6 STAB2 PPP3CA PRLR CCL22 ARHGAP10 LOC102724971 HIGD1A MX1 IFITM1 CDKN3 HDGFL2 PRSS23 HGF LIFR MSTN EXO1 SLC10A2 REPS2 CXCR6 PDYN NGF NRTN NOD2 HLA-DMA GFAP STEAP4 NR2E3 MYCT1 IL20 HDGF PSMC5 TNFAIP6 VIPR1 FRAT2 CTBS PGGHG PIK3CG PPP3CB AGT LGR4 CLEC9A NUCB2 ISM2 GM2A USP9Y DEFB4B MC2R C5 LMNB1 PIK3R5 NFYC KIR2DL4 SLURP1 CCL4 CD74 GFI1 KLRC1 RASGRP1 SELL OPRM1 BMP5 DEFB107B AVPR1B CRYBB1 TCF7L2 CDC25C IL6R GEMIN6 CENPF GPR17 CGB8 IL6ST ZYX CALCR FABP9 NRP2 BCL3 FGF21 PROCR AQP9 LCNL1 IL17RB TNFRSF6B FGF4 LTC4S VIPR2 CXCR1 LRRC32 CARD8 CCL3L3 IFNGR1 ALOX15 BCL10 UGT2B17 BTN3A2 DEFB107A DBNL LIME1 BTN2A2 CD33 B3GALNT1 NR1H2 PRTN3 IARS1 MET SOD1 PDGFD MMP25 MGAM TIPIN NOX4 TNF SIRPG AKNA MPL LTB4R2 SP100 GPC4 ISG20L2 HSPA8 AEN PMP2 IL19 LCN10 GRK2 TNIP2 FABP1 APOD SORL1 MFAP3L SH2D1A DAZAP2 MC1R COL1A1 RXFP1 KDR SSTR5 LILRB3 NFKBIZ TNFSF13 STAT3 NCAM1 CRLF3 TNFSF18 PDF SLC40A1 PGRMC2 IL9 H2AC8 EGF CREB5 A2M CXCL17 CSTB CER1 ARHGAP15 IFNGR2 DEFB118 FAM174B IL20RA SYTL1 VIM RABEP1 C1orf54 PAK3 GLP1R PPFIBP1 SHC3 IL17A NR2C1 CCNB1 BCL2 IFNA13 HSP90AA1 KIR2DL1 CYSLTR2 SEMA6D ZCCHC2 ITK TACSTD2 GPR33 CMTM2 PPIA FKBP4 BPHL BMP2 KCNH2 IFNAR2 HSPA4 CD1C IVNS1ABP LSP1 PPARD LGR6 THBS1 RXFP3 TAP2 ITGAL SELE TREML4 CXCL5 KIR2DS4 KLRC2 SLAMF9 PTGS2 MAPT PAMR1 NPPB TNFRSF13B IL7 TSHR CD160 FBXL8 MAPK8 ARHGAP22 MAP2K2 RPL10L VWF FGF20 VIP APOBEC3G KL CD47 INS-IGF2 SLC7A2 FCAR RRP12 SYNM BASP1 PTH RPL37A ANGPTL5 ULBP3 GIPR TINAGL1 REG3G AMHR2 NPIPB15 PSMD7 GZMK ALOX5 FCRLA CD7 CSF3R IL23R AGTR1 KITLG VGF CDH1 ENTPD5 EXOSC9 MAN1A1 IL22RA2 NCR2 GCGR CSRP2 IFNA17 APOH F13A1 SLC7A10 RAET1E DES FES LOC105379528 TYROBP TNFRSF11B CDH2 CCND2 CNPY3 UCN2 POMC CRIPTO PDK1 F12 IL10 RELA ULBP1 INPP5F CHRM3 ABCD1 VEGFD ANK1 CCL27 FCGR3B KIR2DL5A ITGAV DCD CD209 BLNK PLTP HOXA1 P2RY10 LCORL CHUK IL22 DEFB121 CCR5 CRHR2 TUBB3 DEFB110 SP1 NR3C2 IL6 RAC2 F11R PCSK2 RXRB CTSB AMPD2 ITGB2 ICOS CXCR4 TEX264 SIGLEC9 PTGDS CD3G MAP3K14 MASP1 FOS IFNL1 PLSCR1 TXK PPP4C IFIH1 MSR1 ANGPTL4 MEP1A CCL21 ANGPT4 PGR SHANK3 HAPLN3 ADAM8 CD300LF IL1RN ICAM3 BHLHE41 TNFRSF21 LCN1 GH2 CDH5 IL11 BTNL8 SKIC2 CSTA IL10RA CXCL2 MAPK14 EIF2AK2 PDGFRA CTSW GMFG CD3E NFKBIB TNFSF4 C2CD4A CXCL13 DEFB106B PTGDR IFITM2 TNFRSF4 GNLY TNFRSF10C ESCO2 HECW2 CD320 LDB3 CLEC14A DLC1 DEFB134 CMTM3 NRAS DPP4 FURIN TTC38 PRLH TRAT1 CBL APOBEC3A ATM MICB REG1A ATP10D AHCYL1 GLS2 ARL1 IL13RA1 DACH1 SAA1 MR1 RBP4 CD101 CCDC102B TKFC LHCGR KLHL7 CCDC88A SFXN3 BMX SRA1 IFNA6 PPBP IRAG2 ZNF135 DENND5B IL1B ZNF324 DEPDC5 DEFB113 GSS RNASEL BPIFB6 PLAAT4 OGN TLR8 TYR GRP RRP9 GHRH DLEU7 SLIT2 PDIA4 IL3 SIGLEC1 CD2 GPX1 THUMPD2 IGH PPP3CC ISG20 FN1 IFNLR1 HSPA5 EZH2 CD8B ELN TNFRSF9 PTGIR CXCL11 ACHE BMP8B DEFB1 SIGLEC5 ACP5 FLT1 RORB TRPM6 PGF CTSD IL36B PIK3CA FCRL2 OPRK1 FZR1 GDF7 NR1D1 GPRC5C FGF6 IL5 TNC PLA2G4A SHE MCHR2 EDNRA PYY TPT1 SLAMF1 SSTR1 IFNA14 TAFA3 MINPP1 PTGDR2 NTS CCR10 APOBEC3F RBP7 ABCC4 S1PR5 CIITA ATP6V1B2 PSMC3 HS3ST1 DEFB126 NLRX1 LILRB5 CD40LG CD27 CYP27B1 NUF2 NFKBIE IL5RA FGF14 CD14 INSL5 FAM124B PSMD13 SCN9A CTSL OSTN DUSP2 GRN LIMS1 INPP5D SLA MASP2 IFNA7 THRA SLC29A3 ADIPOQ SDC2 P2RX5 FOSB CD52 FUCA1 TAFA5 PORCN PTGER1 SELP SOCS1 CD302 CXCL12 GPHB5 IDH3A RABEP2 DPYD LAMC1 FPR2 ECD IRF5 PQBP1 NMBR AR NFATC2IP TLR7 MXD1 CEMP1 DEFB127 GDNF PPARA OGT AKT3 CCR4 CHI3L2 OSGIN1 SMPD3 S100A8 GIP CSF2RA IFNA5 CTSS HTR3E MMRN2 SH3KBP1 LEFTY1 ESRRG SEMA3G EIF4A1 CYBB HRG NR3C1 PNPLA6 STC2 COL4A1 FGF7 PHLDA1 GREM2 CYRIA CA8 CCL16 CDK4 SEMA3A DDX55 TMPRSS3 AGA HBEGF P2RY2 SERPIND1 ELAVL1 IL17RA PTX3 IFNL3 HLA-C PTGFR FCGR2A EMP3 CASQ1 CALCRL WNT5B CDH3 ARAF PDGFRB PIK3IP1 RETREG1 TNFSF15 CCR3 CRTAM CD4 TFR2 NPFF HSPB6 SERPINA3 CLEC11A XRCC6 INHBA ZNF222 PSME3 ESR2 ANGPT1 PROK2 PLA2G2A KRT86 CHP2 TOGARAM2 IL7R AVPR1A IL9R DAXX FUT5 DCN UCN ATP5F1A IL15RA FZD3 ACADM SIGLEC10 SSTR2 WIPF1 VNN2 BCL2A1 PHRF1 PF4V1 MC4R CEBPA PTPN11 CCL28 NPAS1 NCF1 IGFBP5 JAG1 CX3CL1 APOM HTR3B RFX5 S100A7 ULBP2 NCR3 ETV3 TMSB15A PRKCB ATP8B4 PDGFC CRLF1 CASP3 PPY HRAS CNTFR AGRP TNFRSF17 IL17RE FGF2 BPIFA2 BPIFA1 CCR8 TLR9 MIA TNFSF12 BMP1 DUSP6 GNRH2 KIR2DL3 CDC42 DEFB131A LGR5 MANF IL12B KRAS DEFB130A GDE1 ZNF442 SEMA3F DCAF12 GDF1 FZD2 KLRC4 SH2D1B NPR3 KLHL22 ADAMTS3 ESAM DLL4 TRIM5 CXCL1 ENPP1 BFSP1 NR4A2 ANKRD22 CLEC4M ALDH1A2 DEFB103B SOCS3 GHRHR HSD11B1 EPOR PF4 MMP9 EED JUND SP140 RUNX2 MUC4 BEND5 CD96 EPN2 CCR6 RAET1L CETN3 CRTC2 NAA16 DOC2B CHST7 HDAC1 UQCRB NOS1 NFAT5 P2RY13 TEC LAIR2 NFKBIA BBS12 ZC3HAV1 PIK3R2 PRLHR HLA-DPA1 CD300A TANK NOS2 BACH2 CORT GATM EDN3 NR0B1 LCN2 RFXANK CD22 ROBO3 CSHL1 TLR4 CCL17 SEMA6C VEGFC PPARG BRIP1 CCL2 EDN1 HLA-DOA OBP2B PLCH2 COL4A4 CLEC10A PTN SDC1 IRF1 INHBE MZB1 IL26 CD300LB CLEC5A COL5A3 PSMD6 ATP6V1A HLA-DMB TNFSF9 PSMD10 TNFRSF25 CSRP1 REPS1 NIBAN3 TACR1 EGFR KIR2DS3 CTPS1 PDPN LTBP2 NGFR TMPRSS6 PROK1 PTAFR KNTC1 TMED2 ABHD3 S100A3 GBP2 PEAR1 NPY IL17F DEFB112 ST3GAL6 IGF2 IRF9 FAM3B PPP3R2 JAG2 PDGFRL ROBO2 LILRA4 CRABP2 LIPA FASLG NR4A1 SEMA6B SEMA4B TYMP SEMA4A TRIM27 HSPA6 ZNF263 DEFB128 MAPK1 NFATC1 CD1A HHEX PTGES2 NOL11 SMPDL3B STAT1 CSPG5 GSTA4 ATP5F1B PAK5 TRHR SFTPD FGF17 DEFB103A CFLAR MC5R PSMD14 LCN6 SFTPA1 PKD2L2 CDH12 IL33R NDP SKA1 MMP12 DAB1 PGLYRP2 EGR3 LRRC42 TOX4 NCK1 PAK1 TBK1 TNFRSF18 ADM2 RTKN2 CCL4L1 DEFB104A GALR3 FGF10 PTK2 IGF2R S100A5 LYZ LTK EREG SH2D6 CTSG IL20RB SPAG4 GPI AHCYL2 CDC7 EDNRB IL1RAP SMAD4 NIPSNAP3B NR1H3 ANXA6 ESM1 OPRD1 CSF2RB HAL MAP4K1 SOS2 CDC25A NR1H4 MC3R SEMA3E UNC93B1 PRL DEFB114 APOL3 HEY1 SLC22A17 SAMSN1 GRAP2 DUOX1 ASGR2 ADAM12 GHRL CNPY4 FOSL1 NEDD4 ASGR1 SIGLEC7 FABP5 CAPZA1 HLA-DRB1 PGLYRP4 SPAG11A GSK3B FGA TNFRSF19 ANGPTL3 NOD1 SCG2 MEFV IL22RA1 SHC4 CD53 APOL6 IL24 RPS7 SDC3 SETD7 CD1D AGTR2 PLA1A IL18 PELO MS4A1 PAX7 CRISP3 NAALADL1 CSH1 RFXAP MALT1 CELA1 C1QB CPM CCR2 SPCS3 INSL6 GUCA2A RSAD2 MAGED1 CNR1 NDRG1 ILK FCGR1A APLNR HS2ST1 DSC1 DCK JUN LTF GDF2 DEFB115 ARTN CCL5 PSMD8 IL2 FABP4 IL36A HHIP CD300E CLIC3 DGKH CCL3L1 ANXA5 IRF7 EBI3 FABP6 MLST8 MAPK3 SECTM1 VEPH1 CD244 ZEB2 VEGFB CXCR5 ADGRG3 PRF1 CREB1 ACTA1 PSMB8 IKBKE MAK PSPN GMFB HLA-A GPER1 INSL4 INHBC IL10RB SNURF MUC5AC DEFA4 F2R HLA-DRB5 FGF9 TMBIM6 DEFB116 CAPG ASB2 AKR7A3 ACTR3 FCGR2B IL17B MIF ZNF165 IL36R PIK3R3 SPINK5 CA2 ENC1 NME8 PSMC4 JAK1 NFKB1 SIK1 CCL26 TREML2 PKM LCP2 MYC AICDA HLA-G NTN3 PRDX2 SLPI SRC F2RL1 KLF5 NENF AMH ERAP2 CXCL14 CCR7 RAC3 OASL RAF1 DARS1 LAT RCAN3 SIT1 GLIPR1 HLA-DRB4 CD37 HLA-F PNOC BTK CCL8 KIRREL1 TNFRSF12A IGSF6 FRMD4A THRB CXCL8 ST8SIA1 BCL11B NPPC C1orf162 BMP4 PROC HNMT IL32 OFD1 CCK ESRRA MSRB1 HLA-B CD151 S100B IL1R1 LRP1 PILRA FBXO30 TNFRSF13C PLCG1 SYK CBX6 NRP1 NDUFB9 CCN1 NR2E1 FGF18 ABCB1 PDCD1 IL13 LAMP3 CXCL10 VDR BMP2K TGFB1 PSMD1 FGF5 HELLS ALCAM CNTF PSMD5 ANOS1 CALCB TIGIT TRAF4 ARVCF AIM2 CDK5 GPHA2 RENBP UMODL1 FST TIE1 AKT2 SEMA4G SDCBP HCST PTH2R TNFRSF8 KRT80 ELMO2 CD79A RXRG NR5A1 PRKCA CD79B IL34 TGFA RPS9 AGER CCL23 CYSLTR1 ADAMTS12 TBX21 NOX5 CSF1 ST8SIA4 IL2RB PSAP IGL TOP6BL DAPK1 GALP CCR1 CD247 TAFA4 DAPK2 CLEC4C HSPA1L BDNF TGFBR2 CCL11 CCR9 RLN1 CD207 RNF141 CD109 TMSB15B WNT7A CAMTA1 FABP7 PAEP CSF3 EIF3M TNFRSF10A DMBT1 IL36RN ATIC RELB XCR1 CRIM1 BARX2 FLT3LG LILRA5 CD1B CRLF2 GDF3 TNFSF11 NR2F2 RALB CMTM8 HLA-DRA FTL EVI5 GZMH CPA3 SIRPA PLAU CRP NAMPT FCRL3 HAMP BLK S100Z TREML1 QRFP PALMD EMP1 LACRT CBLB FGFR4 NTRK1 SEMA3D ACTG1 HTR3C OAS1 FCGR3A LALBA HTR1A HAVCR1 GAL3ST4 CCRL2 CLCN5

Column: DataSheet2.xlsx-102基因-Symbol
Caption: Click here for additional data file
Genes (2109): ABCB4 CEMP1 C2CD4A CXCL9 PLTP RGS1 AQP3 HSPA4 CYRIA ELANE IL20RA DEFB128 RLN2 EPO PSMC1 SOX5 TMSB4Y CD27 TNFRSF25 AKT1 BPHL SIGLEC9 ADIPOR2 KIR2DS1 THUMPD2 IDO1 IL21 HTR3B CD101 UCN SERPIND1 PDIA2 C5 IL10 TMED2 EIF4A1 LHCGR SHC2 C1orf54 ST8SIA4 MMRN2 HVCN1 LAMP2 FCER1A HLA-DQB1 GDE1 PLXNC1 TNFRSF10D LMNB1 TNFSF4 INS BMP3 TNFRSF1A JAG2 C3AR1 PLEK GNRH2 NFATC2 SIGLEC14 OPRK1 CMTM7 GSS NUF2 OSBPL1A EPB41 GALR1 KIR2DL4 SEMA7A S100P RXFP2 CAMTA1 NDP RARB ATP6V1B2 COL1A1 PPP3CA DNAJC12 ITIH2 AMT ARL1 GADD45B MC5R S100A14 ULBP3 BPIFB4 DAB2 CFP S100A16 S100G CD63 MXD1 EPHA1 CER1 PLXND1 SOS1 S100A3 SLC6A4 CCL11 VAV3 DARS1 HUNK AKNA LAMP3 SELE CSF3R NTF3 IFIH1 OGFR MAVS KLRC1 UQCRB DLEU7 FURIN NUDT6 DEFB131A EDN1 UCN2 AMPD2 CXCL11 TRPC4AP KIF11 HNF4A RFXANK CD7 CELA1 APOBEC3C KLRK1 FCRL1 ESRRG ISM2 DUSP6 PAEP IL2RG S100A7 EGFR MGAM TANK ARHGAP22 MDH1 CD1C CREB1 MOCOS HESX1 CD36 IL17F SRA1 CD40 PTRH2 TNFSF15 NGFR MICAL3 CDH2 FAM3B TNFRSF9 RLN3 CYBB NFYC PPP3CB CXCR1 SHANK3 SSTR5 CD79B ALB ST6GALNAC4 IL17RB HTR3C KCNH2 AKT2 IGH CTSW DEFA3 PDGFC CGA ELN DEFB119 APOBEC3F CD37 APLNR NFATC1 HDC S1PR1 CSH2 NCK2 IL27 ITGAM PKM F2RL1 PLA2G7 OPRL1 IL10RB UBA52 EIF1 SH2D6 TAP2 TNFSF10 IL17RA TNFRSF21 TIE1 FAS TNFSF12 CD19 MLN LGR5 TNFRSF10C NKG7 ADCY9 STC2 DEFB132 DCSTAMP MAPK7 NFATC2IP SLC22A17 EPOR CD83 B2M PPY TIMM13 IFITM2 TMSB10 RIGI HSPA1A PMCH PDGFB ENG PIK3CG FGF12 NRG1 MALT1 SLC7A7 LCN2 CLEC10A RORC PGF HFE HLA-DMA LIFR TCF7L2 IL20 RPS7 SEMA3D WFIKKN1 SIGLEC1 CMTM2 EDNRA P2RY14 IL6R FABP4 BIRC3 KRT80 ACKR1 PLCG1 OSGIN1 BMP5 TYROBP BMP1 CCT6B SEMA5A CXCL3 TPM2 CDH12 SH2D1A MRC1 TFR2 CCR6 PSPN CHST15 CLCN5 NPY TNFRSF19 CD1B CCL1 PTGDS FAM174B CRHR2 FAM3D PRLR MMP9 COL23A1 TSHB BCL6B TSHR LHB IL18R1 BMI1 PROCR EXOC6 CRISP3 CLEC17A HLA-B IL17C ICAM2 FLT3 ADAR PSMC6 QRFP JAK1 SH3KBP1 TREM1 IL1A GHRL PTPRB LALBA PDCD1 STAT5A AEN DEFB126 IL13RA2 CD47 SORT1 SLC35B3 OSM CTLA4 IL24 ZNF135 PRL CCL3L3 NODAL MYDGF ADGRE3 SERTAD2 TBK1 CAMP HSP90AA1 BPIFA1 IFNAR2 TFRC OFD1 FSHR FTL TAFA3 GDNF ULBP2 LDB3 GM2A CSE1L TGFBR2 CD84 ZCRB1 CCL23 CD2 UTS2 TNFRSF14 GRN NUCB2 ABCA1 LOC105379528 JUND BPIFB3 LAT IL6ST IL36RN PGLYRP1 CD160 MCHR1 HLA-DPA1 FOS XCL1 CCR2 LRSAM1 IL6 PDF CX3CR1 TMPRSS6 ADAM8 INS-IGF2 CD53 APOH TXNIP SLC11A1 TXK GUSB CDA RNASE2 MAGED1 FCRLA TACR1 NPFF BMP10 RAB27B CD74 MUC4 GDF3 IFNA8 SFTPA2 PTH2R PAX7 BHLHE41 CD79A TNFRSF12A SPCS3 GBP3 B3GAT1 INPP5D CLEC4A SIRPA PSMC2 PTHLH CARD8 RBP5 ABCB9 INSL6 IL21R FBXL8 CSRP1 PSMD11 GALR3 VIPR1 EGF PTH2 BID MAST1 FAM124B FGF9 PLAUR CDK5R1 KDR PGLYRP2 LPA MBP TNFRSF1B RASGRP1 ARVCF SLC29A3 DSC1 ISG20 IKBKB TRAF1 GUCA2A CXCR2 CMTM1 EAF2 ABCD1 CBL SBDS SOCS3 VCAM1 NAA16 SMCO4 PEAR1 FGF8 NR4A3 KIR3DL1 RAF1 RDX SEMA4F PSMC4 IGF1 AIMP1 VGF HLA-G TK2 ZNF286A KLRG1 MS4A1 DEFB125 IGSF6 ENPP1 HLA-E ARHGAP10 CCL21 GALP FGF10 SEMA6B HLA-DRB3 ADRB1 TNIP2 IL5RA SH3BP2 ACVR2A DEFB127 CBX6 ASGR2 DHFR SELP HCST MANF LGALS1 ETS1 IL13 SEMG2 MEFV COL5A3 TLR7 PRF1 IL17RC SLC40A1 FIGNL2 CRHR1 CD3G GEMIN6 MFAP3L EDNRB VWF KL FCN1 EVI5 DHX58 SHE GRIN1 CNR2 CXCL14 SSTR1 GPR17 LAIR2 CFLAR LIF NRG4 CRTC3 CXCL5 IL1R2 TAFA2 S100A5 AQP9 ARG2 CALR HTN1 XCL2 GNG7 ENTPD5 DCK NR2E3 BMP2 HAVCR1 PTK2 CRLF1 AICDA FGR GPX1 ANGPTL1 ANXA5 ERBB3 GFI1 SEMA6C GFAP BPIFC HTN3 HSD11B1 PLXNB3 IL17RD CD69 CALCA CCL5 TMSB15B GPR25 PALMD HDGF CD200 SCT GPR27 KNG1 NOS1 LANCL1 NOX1 CD72 LCN10 TOR2A CD1D CHGA VTN ADIPOQ DEFB4B CHST12 ARTN BPIFA3 IL1RAP FGF21 FGFR2 EPPIN DUOX1 ACO1 COL3A1 CLEC5A PTGIR IL27RA SMPD3 NRAS STEAP4 FCGR3A PRDX1 INHBE REPS1 BCL2L1 HTR1A TNFSF13 GREM1 ZBTB10 MPZL1 NCR3 NRP1 TNFSF14 NR0B1 FZD2 HDAC1 CD48 FOXP3 KLF5 KIRREL1 STAT5B ZNF222 VEPH1 DEFB112 SSX1 CNTFR CLEC7A TAPBPL ADRM1 BLK CD33 NFYB ADIPOR1 IL33R ADAMTS12 NPPA PGGHG KIR3DL3 ZAP70 FERMT3 STAC HECW2 SLIT2 SRC ENC1 CSF2 IGF2R EXO1 L1CAM IL36B PNOC TNF ST3GAL6 C1QC TPK1 CCL15 ZNF263 HGF MR1 PGRMC2 TNFRSF10B FABP12 IL12RB2 LOC102724971 AKR7A3 ARHGAP25 NR1I2 P2RX5 ACVRL1 FGF1 CD300E CSF1R VNN1 GRK2 LTF ADAM28 ITGAL TMSB15A UNC93B1 P2RY10 RBP4 ZNF442 FUT5 TTC38 ORC1 ICAM1 ATP5F1A LAMC1 PQBP1 LSP1 TKFC AIF1 CGB2 GHRHR FCRL2 PAK1 CA2 IL4R MARCO GPR65 KIR2DS5 CCL17 GBP2 GREM2 AXL SPIB CMTM4 TNFAIP2 LTA PPIA IRF9 GZMA CAT AMH NR1D1 S100A11 PDK1 INKA2 GPR18 BMP4 KIR2DS4 GDF5 PTH GCG CSF1 NFKBIZ NTN3 NR3C2 HIC1 VAV1 IFNAR1 SLC25A37 TRADD APOBEC3H FRAT2 CTBS EIF3M UBR1 PASK RRP12 ABTB1 EXOSC9 CLEC14A AVPR1B SEMA4A VEGFB PLXNA4 CHUK FSHB PSMD2 DEFB108B KLRF1 CNPY3 GIP ULBP1 MAPK14 CST4 NTF4 VIM HSPA6 FUCA1 SOD1 BDNF F11R IFNA2 NFKBIA CD320 MAP3K13 FN1 CFL1 EBI3 PTGS2 SORL1 CD3E PLA2G2A TGFB1 S1PR2 CCR8 PLXNA2 LONRF3 DEFB105A MIF RAB1A TIGIT TBX21 CMTM6 RENBP IL18BP CD40LG LILRB3 DAZAP2 P2RY2 BEND5 CYLD TYRO3 FABP7 PSMD5 IL22RA2 DEFB114 KLRC2 CCL24 GDF10 AMELX GMFG H2AC8 FGFR1 RABEP1 IFNW1 BIRC5 DEFB110 CCL19 ABCC4 IL12A ETV3 IFT80 ECD NR6A1 S100A2 IFNA16 DPYD NAALADL1 CHI3L1 HNMT IFNGR2 CPA3 GDF2 CAVIN2 EREG PTGER2 MC4R AGER MZB1 SMAD4 RNF128 LILRA5 SNURF CAPZA1 CDKN3 FCRL4 PI15 SIGLEC8 CXCL10 UPK3A SCG2 NCR2 ITGA4 CCR7 TAGAP NR2C1 LGR6 FFAR2 GKN1 SIGLEC5 POMC SP140 INPP5F HLA-F NR2F1 IFNA10 PLAAT4 NFE2 TNFRSF10A STAT1 CD1E FGF3 LYZ ASB2 CYP27A1 SHC3 ANK1 CHRM3 ADCYAP1R1 DEFB106B LIME1 HNF4G PPARD RARG MACF1 NR1H2 CCL4L1 KIR2DL5A DEFB115 CHGB BCL7A RALB CXCR5 CREB3L4 CRIM1 HHEX TXLNA IKZF1 RPS24 GZMH S100A9 PLA1A MLNR RAET1L CDC7 NIBAN3 LCORL ZCCHC2 PDIA3 PAMR1 CDHR1 FAM3C ATP6V1A LTK BTNL8 PDIA4 PDGFD HAPLN3 HLA-C NFYA SLPI MSRB1 TGM5 HSPA8 SKAP1 RAC2 ACTA1 IL36A BMP7 IGK ATM ORM1 HLA-DRB1 DEFB134 NR1H3 GRB2 SCN9A ANGPTL6 HAMP MET MAP2K1 PIK3IP1 RUBCN PRLHR CIITA ROBO1 SIK1 PIK3CD BCL10 ADGRE1 COL4A1 HCK PHRF1 SELL NFATC4 CCL26 NRG2 NCF1 NR1D2 GHSR KANK2 PTGDR2 TREML2 FCER1G SLAMF9 IL37 FGF16 LEFTY2 TFEC CTPS1 TEK NPR1 NPL PIK3R5 ARAF DEFB113 GDF11 KLRC4 GSK3B FPR2 GNLY PLA2G4A IFNG PSMD13 IL9R RBP2 CGB1 FASLG DDX55 CCL7 MX1 S100A7A IVNS1ABP CCNB1 CDH5 PNPLA6 AGT MAN1A1 SFTPD MDK CCL2 MAPT DEFB103B IL9 LCN9 SLC12A1 TMBIM6 SP1 IFNL1 INSL4 SAMSN1 GHRH HBEGF INSL5 APOM VEGFD ARRB1 CXCR4 BTC CDC25A NEO1 IL13RA1 AHNAK HDGFL2 IFNLR1 NPR3 PSMD14 CTSG SDC3 IFNA4 RRP9 PDGFRB PDCD1LG2 HIVEP2 GABARAP TOGARAM2 RXRG THRB MAPK1 SEMA5B LMBR1 C1GALT1C1 HDAC9 FGF19 IL5 FGFRL1 GMFB MLST8 HLA-DPB1 FCRL3 LEAP2 ALOX15 RORB IL32 SDC1 LCP2 PIK3R3 DAPK2 SKA1 STING1 FCRL6 RETREG1 FABP9 CNPY4 MTNR1A NR2E1 LTBP2 LEPR AP3B1 FGF2 CD96 IREB2 CBLB IFI16 SFXN3 ADAMDEC1 C5AR1 RETN BST1 CSHL1 DEFB107B WNT5A SEMA3B LTB4R2 DEFB121 CTSB BMPR2 DEFA1 NOX5 KRAS SFTPA1 TNFRSF13B PTGES2 HSPA1B MYCT1 PLXNB2 TRHR PRKCG FCGR3B MAK GALR2 PSMC5 TNFSF18 KCNG2 BMPR1B PILRA RSAD2 CASP5 RNF125 DAPP1 DHRS11 RARA RXRB TLR3 CCL25 CCL8 FOSB TGFBR1 CYTH1 ACP5 BCL6 ACVR1C DEFB1 GNRHR FABP2 TRIB2 PRTN3 SIT1 RAC1 TNFAIP6 TPT1 SAV1 CLTB FABP1 PELO PTGFR CD14 RUNX2 CTSL FCGR2C CCL4L2 MYC LRP1 REN IFNE RNF141 FBXO30 IL11 HLA-DRB5 TRPM6 JUN R3HDML PDPN VNN2 NPPB C3 SCGB3A1 DEFA5 HSPA2 PPARG GNAI1 MMP25 SKIC2 CD151 IL34 GASK1B INSR ZC3HAV1 DUOX2 DEFB116 AHSA1 CTSE TRH NCAM1 TGFBR3 IL18 CALCR CMTM3 LTBP3 SST PPP3CC KIR2DS3 TAC1 CTSZ LMBR1L BASP1 SPAG11B ANOS1 ESR2 RAC3 CDK5 METRNL C8G NOX4 CALCB BCL2 ITGB1 BLNK ELMO2 DEPDC5 DPP4 IL17B TYR KIR2DL2 HTR3D UTS2B CTF1 AHCYL1 NCOA4 TNFRSF4 CD22 KIR3DL2 PDGFRA UPP1 ATP10D IARS1 FGF13 PSMC3 BPIFB2 CYP27B1 CD28 RRAGD IFNA6 TNFRSF8 CRTC2 CLEC9A MIA FCAR NFAT5 BCL2A1 COL4A4 DEFA6 PGLYRP4 KRT23 ANKRD22 INHBC ADAM12 GRP TOX4 TNC CD302 MC3R CXCR3 LEF1 DEFA4 ACTR3 BPI CD81 GLUD1 RBP1 PROK1 ITGB2 CCL3 LTC4S MS4A6A RPL37A RABEP2 DIPK2B S100A13 BMP8B PENK CSH1 NDRG1 S100A6 MSTN ICA1 ITGB4 IL23A IL3 GPR33 PSMD10 SEMA4D WIPF1 RCSD1 MAP3K14 FGF17 IL33 FZR1 YBX2 S100Z COX7A2L SECTM1 DEFB104B CHP2 PSME2 GZMB OBP2A FCGR2A RFXAP PLCG2 SEMA4C ESAM PLAU BRIP1 BBS12 TACSTD2 LECT2 FABP6 HSPA1L CXCL16 CREB5 PKD2L2 TAPBP PGR TYK2 FLT4 HAL CTSS MINPP1 LCN1 FKBP4 IFI30 BPIFA2 OPRD1 FGF22 CD8A NRP2 DEFB130A CCL28 AMHR2 CD247 GDF1 IRF5 CLDN4 HMGB1 RAE1 AZGP1 GZMK BACH2 IFNL3 CXCL13 EZH2 DUSP14 HLA-A STC1 CD55 JAK2 TRAF3 C1QB CBLC NR2C2 PI3 DEFB129 AHCYL2 MMRN1 THBS1 CHIT1 DOCK9 CMTM8 PF4 NR4A1 HLA-DOB ESM1 BZW2 SIGLEC7 FGF23 OGT TRIM27 TYMP MAP3K8 CANX ANGPT1 ESR1 SP100 RBP7 IFNA21 ANGPTL5 RHOA GATM HHIP GAL HS2ST1 CD209 NCOR2 PTPN11 CCR5 PRKCQ ILDR1 RNASE3 NPPC AIM2 CR2 MASP1 CLEC11A UBD AGRP PSME3 IL3RA HSPB6 CSK DOC2B KDM4C SYNM SEMA4B LEP S100A4 IL10RA THRA CMA1 XPO6 GZMM TAFA1 EIF2AK2 DCAF12 LST1 IL38 EED PSAP COL8A2 FGF14 CXCL12 ESRRA WNT5B TGFB3 GPR137B FOSL1 IL36R IL12RB1 CCL27 CGB7 CDNF P2RY13 SLIT1 TNIP3 DAB1 BMP15 CETN3 MX2 HMOX1 CXCL2 UBASH3A UBXN1 ISG20L2 TMPRSS3 GDF15 LRRC32 LGMN RNASE7 TNFSF11 ECPAS PRKCB FABP5 MYL6B ZNF324 SOS2 IFNA5 MMP12 TRAT1 IL1R1 CASQ1 LIPA RGS16 IL1B S100A1 TLR1 NMB CCR4 SEMA3E DACH1 IL25 GHR ACAP1 PTGER3 PTX3 OXTR NTS LEFTY1 GPSM3 VEGFA ANGPTL3 PPBP PPP3R1 IL11RA ALDH9A1 CD5 TREML4 BMP6 KLKB1 IL15 THPO FRMD4A ZYX PCSK2 SEMA3A INHA IFNA13 GLIPR1 PF4V1 NR0B2 CCDC88A PLXNA3 PHLDA1 S100A10 CD52 MAPK8 CD86 FYN CCL22 FGF6 LCN6 RXFP3 MPO PTN HELLS PAK5 KNTC1 GNRH1 IL7 TLR4 MARCKSL1 PDE4B BPIFB6 NR5A2 CMKLR1 DEFB118 IL7R RELA GATA3 TNFRSF17 SDCBP TAL1 SLURP1 SIRPG UGT2B17 RLN1 FRMD8 INHBB OSMR RIPOR2 GFPT2 IL31 CHST7 DBNL FABP3 GAST CMTM5 BCL11B FGF18 HRAS PDE6C ADGRL4 CASP3 CSTA ILK PGLYRP3 LTBP4 PDCD6 ESRRB C1orf162 SEMG1 ALDH1A2 OAS1 CLCF1 SEC14L1 AZU1 APOL3 GPR183 KLHL22 FCN2 AKT3 RPS9 PDGFRL NRG3 FADD TCHHL1 GDF7 ANGPT4 SLC18A2 GPI ADA2 NMBR AVPR2 IGFBP5 PTGDR HTR3E PTH1R EPN2 BST2 HOXA1 ZNF165 CNR1 PRC1 ERAP2 F12 METTL21A CD244 WFDC2 PLXNB1 CGB5 LACRT HLA-DRB4 GPRC5C CSF2RB IFNA14 PRDX2 IL2 CLIC2 IL18RAP TG SHC1 FCGR1A CRLF2 CCL16 IAPP REG1A SEMA6D OXT IGL OBP2B ISG15 FST DMBT1 DYRK2 VAV2 NR2F6 TLR9 ITGAV IFNK IL31RA SSTR2 MC1R TOP6BL CETP CACYBP GCGR CYSLTR1 USP9Y CCR10 DCN NOS2 NCK1 CORT PSMD3 HSPA5 OPRM1 APOBEC3G TCL1A LTBR GSTA4 LILRB5 CNTF SDC2 TAFA4 IL22RA1 SERPINA3 PIK3R1 IL17RE ACTG1 ZEB2 PAK3 DEFB123 CDC25C FES TNFRSF6B BTK LTB4R NDUFB9 CCL20 DKK1 CLC IGF1R CCR1 LTBP1 AMBN NFKB1 GH2 TINAGL1 PGC TEC CHI3L2 PML RXRA IL19 ADAMTS3 MAN1B1 DYNLL1 HEY1 PTGS1 SPAG11A IFNA1 FGF11 FGF4 APOL6 RFX5 RAET1E ACHE AGTR1 TNFSF13B RNASE6 KLHL21 AVPR1A AMPD1 DES CD300LF CDH3 PTPRC HTR2B CDK4 GLS2 ESCO2 GAL3ST4 ELMOD3 ITK SEMA6A FCGR2B IL1RN RYR1 MUC5AC KITLG IGF2 FCGRT IFNA7 SPINK5 DAPK1 GPHB5 EPGN CENPF IL4 CCNA1 NEDD4 PIK3CB ACVR1B NENF LILRA4 CXCL6 ADRB2 APOD CXCR6 DEFB124 KIRREL3 PPP4C FGFR3 RORA ZC3HAV1L SHC4 ICOS CD180 TUBB3 TNFAIP3 PTAFR F2R RASGRP3 IFNA17 TEP1 SEMA3F CTSD SPAG4 NOD1 IL20RB PAK2 EMP1 PYY MCHR2 MNDA DEFB106A COLEC10 S100A12 ABCB1 PCSK1 KLRD1 DLL4 GDF6 VEGFC VDR FGFR4 TAP1 PAK4 SH2D1B CCNA2 GPR32 BTN3A2 FUT4 SEC31B DAXX HS3ST1 SLC2A6 PPFIBP1 ANKRD55 ALDH3A2 RPL10L UCN3 CCN2 TNFRSF13C MAP4K1 STX4 COL6A1 TEX264 ITGA9 IDH3A IL17A SDC4 HK3 CARD11 GPER1 HTR3A NR1H4 WNT7A LIMS1 DCD ABHD3 IFNB1 CXCL17 FGF20 CALCRL CSF3 TREML1 SLA NR2F2 NFKBIE SMPDL3B FGF7 AR CKLF MICA IL2RA MAP2K2 CD8B BRD8 ORM2 PDGFA MMP15 VIPR2 CLEC4C CEBPA LCNL1 EMP3 ROBO4 NR1I3 PAK6 HJV ATIC FLT1 MAP4K2 BCL3 CXCL8 DEFB104A SLC15A3 SLC10A2 TAGLN ABAT CLIC3 AREG TGFA OLR1 STAP1 CCL3L1 TAFA5 KLHL7 ADGRG3 UMODL1 CD3D EDN2 DRC2 GDF9 ROBO2 PRKCA GLP2R ST8SIA1 BECN1 SYK RBMS3 KIR2DL3 INHBA LCN12 CDC42 TNFSF9 AVP ADM2 ANXA6 IL26 A2M TNFRSF11B VIP PRLH MPL COLEC12 MC2R CD4 TRAF4 ERAP1 HLA-DRA PSMD1 RETNLB CDC5L CEACAM8 NGF CCL14 IL2RB PTGER4 HLA-DOA CLEC1A ACKR3 TRAF3IP2 BMP8A AGTR2 TLR2 PROK2 KLRC3 CXCL1 CD68 MAPK3 RTKN2 COL6A2 CSTB BPIFB1 KIR2DS2 XRCC6 INSL3 CD300LB CCL4 GAB3 NLRX1 PSAT1 LRRC42 MROH7 CRABP1 PLCH2 PSMD7 DEFB103A IL22 CD109 DEFB107A PDYN JAG1 FLT3LG HLA-DMB PTPN6 FGA NPAS1 PSMD4 CEACAM3 CD59 PORCN RXFP1 SAA1 HLA-DQA1 CD38 ROBO3 FGF5 CDK6 IRF7 S100B BARX2 RAET1G DENND5B TREM2 CYSLTR2 NFATC3 HRG PPP3R2 IL23R DUSP2 NOTCH3 PROC NOD2 CRIPTO NCR1 NR4A2 HRH1 SAA2 CSNK2A2 TGFB2 RELB F13A1 CCL18 DGKH KIR2DL1 CRYBB1 NEFL ANGPTL4 SOCS1 SEMA3C TNFSF8 CSRP2 IRF3 SIGLEC10 CDH1 TSLP GPC4 TIPIN NR3C1 ITGA2B MASP2 PPARA IRF1 BMX CCR9 ELAVL1 ANGPTL7 IFNGR1 IL17D CD207 FCRL5 STAT3 S1PR5 C5AR2 PSMD6 LTB RNASEL CRTAM SLAMF1 EMCN TRIM5 LCK B3GALT2 RAB38 MICB GH1 IL16 CRABP2 MMD PTGER1 CRIPTO3 CGB8 XCR1 NOL11 IKBKE GLP1R APOBEC3A PMP2 HDGFL3 TRIM22 CLEC4M FZD3 OSTN NOX3 S100A8 PSMB8 PIK3R2 TNFRSF11A MTNR1B CRP CALD1 CD1A LCN15 EGR3 IL36G ICAM3 SYTL1 MBL2 RCAN3 CCL13 B3GALNT1 PLXNA1 NFKBIB MS4A2 FPR1 NAMPT PARVG ANGPTL2 CPM ADM CSF2RA LBP NRTN ASGR1 BTN2A2 GATA2 C5orf15 ATP5MG CSPG5 CRH DEFB105B KRT86 IRAG2 STAB2 CCN1 DEFB136 SCTR NME8 GMPR CCND2 ATP5F1B FSTL1 NTRK1 DLC1 HLA-DQA2 SLC7A10 PSME1 PSMD8 IFNL2 NPIPB15 CCRL2 TNFRSF18 HIGD1A ALCAM CCR3 NR5A1 OGN LCN8 ARHGAP15 IFITM1 CD6 PLSCR1 IL12B THBD MANEA C2CD4B SPP1 IL15RA CCK MSR1 TMSB4X GRAP2 BMPR1A DDX17 SIGLEC6 OASL CX3CL1 ACADM ACTN4 HSP90AB1 SETD7 PIK3CA GPHA2 NIPSNAP3B EDN3 TLR8 PRSS23 LGR4 REPS2 ACVR2B CAPG GPT2 PTK2B MEP1A STAB1 SEMA3G CFHR3 CD70 BRAF CRLF3 SEMA4G APLN GIPR IKBKG REG3G EFNA5 LYN
